Paper: PMC8860095
Source: Rummagene, which extracts columns of genes from supplementary tables. Genes are given as human symbols even where the study used another organism, and not in the table's order.

Column: LSA-2022-01378_TableS1.xlsx-Ctrl_vs_acute_Fig_5C-gene
Genes (19): ITGA2, TPTEP2-CSNK1E, TENT5A, ARHGAP19, OSBPL3, EDA2R, CCNE1, TP53INP1, HORMAD1, CDKN1A, ZNF778, RUMY2, SESN1, FAS, ARNT, CTSS, ASAH2B, BTG2, PTCHD4

Column: LSA-2022-01378_TableS1.xlsx-Ctrl_vs_adapted_Fig_5D-gene
Genes (322): DPP7, PLEKHG3, RALGAPA1, PTX3, GPC1, SIGMAR1, FBLN7, OSR1, SLC6A17, ALDOA, ABR, NUF2, CLUH, MARCKSL1, PARPBP, MZT2B, LOX, ECM1, HNRNPA3, TNFRSF11A, CBS, FRAS1, DBNDD2, GAS6, POLR1A, RHOC, PRRG3, CKAP5, NPIPB4, COL4A2, ARHGAP19, HMGB1, TNRC6A, GPAM, CCDC85B, SMAD3, EFEMP2, SP140L, SURF6, ZNF431, LZTS2, SMC4, DAPK3, SIX5, SYNPO, ABHD17A, CIITA, NACC1, ATF5, SERF1A, CTSZ, GRINA, PCNX3, SEZ6L2, LMF2, SYNGR2, SLC75A1, SGO1, CD276, OGFOD3, LRP10, KCNMA1, LTBP2, GDF6, IKZF5, LRP3, SLC2A4RG, GAA, GRIK5, MANEAL, UCP2, WNT5B, PLAT, GVQW3, ADAMTS15, FAM76B, SRRT, SCARF2, TCERG1, ZFYVE16, DSC2, ARPC1B, G0S2, GADD45GIP1, TRIML2, CCDC91, SLC16A3, TNFAIP3, CTIF, CSF2, SLC39A10, FBXW5, PLOD1, EEF1A1, MYO1C, ZNF544, SLC35C1, FGF12, SYVN1, DCTN1, GPRC5A, N4BP2L2, CBR1, RHOBTB2, CHPF, NFASC, ATF7IP, NDUFAF3, KNL1, LPAR1, AGPAT2, GNA11, G6PC3, RNPEPL1, SHTN1, GNB2, COL17A1, CHORDC1, CCNE2, TSPAN4, WIZ, CFAP44, ATAD3A, DGKE, MRPS12, ENTREP3, C1orf122, SERPINE1, IRF1, PPDPF, RNPS1, FAM167A, APAF1, DOP1A, PPCS, FAM20C, RAP1GAP2, GAS2L3, SEC14L2, GPAA1, CCNE1, TMEM54, DUSP10, VKORC1, CDC42EP1, BAHCC1, COLGALT1, SERINC2, TMUB1, CDK1, NCDN, MAPK8IP1, MYEF2, ASB1, CD24, PCBP4, LOXL2, MIS18BP1, NUP107, GPNMB, PAQR4, NEK2, PCK2, RAB11FIP4, SHOC2, IDH2, BRAT1, CAPN15, NRK, SMO, BHMT2, PCDH7, ELL, CDCP1, MPP2, TSPAN9, CHST12, CENPF, FSBP, IKBKE, TSPO, PLIN3, PALD1, PLCXD1, APBB1IP, MAGED1, GRN, SYNE2, B3GAT3, DSP, SYDE1, CXCL3, NAV1, ALDH1A3, TMSB4X, TRMT61B, PDPK1, WFS1, MIF, DOT1L, ARHGAP11A, CD320, EVA1B, MACROH2A2, PLPPR2, NRSN2, GPSM1, CDK19, PPP2R2B, GUK1, SOD2, ARL6IP1, KLHL13, YIF1B, NXPE3, CTSS, ACY1, LIFR, SEMA5A, GCAT, KIN, WNK3, PLXNA4, TELO2, MXD3, C3, HORMAD1, HMGB2, MAP2, WWTR1, ZC3H12A, LRFN3, SHC3, CACNG7, ABCA3, INTS1, ORAI1, EHD1, APRT, LYSMD3, LGMN, AGRN, PYCR1, DBNDD1, IL1B, SCAPER, DEPDC1, KIF14, PRXL2B, TSLIG3B, ZHX3, PDLIM4, XYLT1, VPS41, FIBCD1, TOX, WDR41, DOK1, MRPL4, ANKRD9, BATF3, AK4, ACTR6, PVR, SERPINE2, RIN1, TMEM132A, NPLOC4, PTMS, MLST8, POLR2L, CTSC, TMEM158, WWC1, FZD2, PHLDB2, CNTNAP1, MT2A, TNFAIP2, CDK16, MMS22L, EIF4A2, HSPH1, SLC25A39, NFKBIA, IGFN1, CPAP, TTC28, SACK1H, CCDC152, BTBD2, PCDHGB5, VASN, ARNT, SIVA1, TIPARP, QSOX1, EXOC5, ZGRF1, CTXN1, DAB2IP, CCL2, MZT2A, C18orf54, SUSD5, RGMB, ZNF580, CTSB, SHROOM3, ATM, PTGFRN, PIEZO1, TNIP1, TMEM115, RALGPS2, SERPINB2, NHSL3, THY1, ADGRB2, PCDHA6, SLAMF7, IGFBP3

Column: LSA-2022-01378_TableS1.xlsx-Acute_vs_adapted_Fig_5E-gene
Genes (35): CCNE1, SOD2, SLC1A1, KLHL13, CRYAB, APBB1IP, FDXR, FRAS1, CDKN1A, SLAMF7, IKZF5, ZNF544, ABTB3, PCDH7, SERPINB2, AGRN, SEZ6L2, CACNG7, TMEM132A, PTGFRN, ADAMTS16, COL7A1, SHROOM3, VPS41, NRK, MBNL3, GDF6, WNK3, C3, CCDC152, STOM, FAM20C, GRIK5, IGFN1, MAP2

Column: LSA-2022-01378_TableS1.xlsx-Ctrl_vs_crisis_Supp_Fig_5C-gene
Genes (38): EEA1, SEMA5A, PLCXD1, MYO19, PTPRM, CCNE1, SUSD5, ACTA2, OSBPL3, MAMSTR, CTSD, EPAS1, PCDH7, G0S2, CENPF, CDCP1, RIN1, PPP2R2B, PTGFRN, CD59, CYP4F3, CCDC91, TPTEP2-CSNK1E, NRK, ZC3H12A, BHMT2, ECM1, CXCL3, TGM2, ARNT, GPNMB, CCDC152, APBB1IP, HORMAD1, NPIPB9, CACNG7, TNFAIP3, SOD2

Column: LSA-2022-01378_TableS1.xlsx-Ctrl_vs_recovery_Supp_Fig_5D-gene
Genes (168): STARD4, RNPEPL1, NBPF14, CCL2, GNPTAB, UBE2S, STK38L, MAP3K6, XYLT1, TSPAN4, PYCR1, SF3A2, PRMT2IP, PATJ, TTN, SLC25A36, MPG, ANKRD9, LMNA, IKZF5, HOOK3, MIF, TONSL, MXD3, GADD45GIP1, CFAP44, NKTR, NOC4L, RABAC1, HS3ST3A1, BAHCC1, PROM2, ATAD3A, CHPF, CEP131, OXLD1, TMEM54, SLC16A6, ZDHHC17, TELO2, FBXL15, ORAI1, GBP1, AGPAT2, CIITA, STAG2, TBL3, GPC1, PHLDA3, SRCAP, MANEAL, PPCS, RAP1GAP2, PDE4DIP, DYNC2I2, PTPRM, METTL26, PUF60, MLST8, POLD2, CBR1, ADAMTS16, WIZ, FASTK, RIN1, SLC2A4RG, CTXN1, DRAM1, GATA2, GMCL1, ATOH8, ZFYVE16, FGFRL1, CHST12, HYAL2, ATP13A3, ADISSP, CLUH, SKIC3, ADD3, H1-10, ADGRG1, GRIK5, DOP1A, TRIML2, IL1RAP, RESF1, ALG3, SIK1, FZD2, RPUSD1, HELZ2, NECTIN1, ZNF431, ATM, WDR13, SYNGR2, FBXL2, PHLDB2, OSBPL3, FMN1, SLAMF7, MRPL4, SYDE1, VPS13C, ZNF654, NCLN, CCDC85B, BIRC6, UPK3BL1, CD320, CDT1, NEXN, ABHD17A, VGLL3, B3GAT3, TEDC1, MPDU1, MCM5, EDEM3, ZNF827, AGO4, ARHGAP42, INTS1, NT5DC2, CDC42EP1, FAM156A, FBF1, LPP, H2AX, NACC1, ALDOA, SMYD5, EPN1, FAM169A, ASB1, PPP4R2, NDUFS7, ZMYM2, SLC26A2, FAP, NDUFAF3, GPNMB, EXOC5, PPDPF, ZNF580, PLXNA4, BCAR1, FLNC, UBR3, SIVA1, GNB2, PIEZO1, E2F1, CALD1, ATP2B1, TUBG1, BTBD2, HSPH1, FLAD1, AKT1S1, ANKRD1, BRAT1, EEA1, GUK1, E4F1, TNRC6A, MME
